Paper: PMC9748256 (part 3 of 3)
Source: Rummagene, which extracts columns of genes from supplementary tables. Genes are given as human symbols even where the study used another organism, and not in the table's order.

Column: mmc4.xlsx-clinvar_20201219-Ensembl_geneid
Caption: in ClinVar after December 2019. This is referred to as the ClinVar 2020 set (**Data S3**)  Data S3. ClinVar 2020 data set
Genes (2176): PROP1, SGSH, PIGV, LAMA3, MIPEP, RPS19, LAMA1, PHYH, MSN, RRM2B, LFNG, ADSL, SMO, DEGS1, ANXA11, ALDH18A1, P4HTM, SMAD4, KRT8, ACOX2, CLCN7, CUBN, RAB27A, LMNB2, IMPG2, SLC13A5, TCOF1, MMACHC, ENG, EDN3, RAC2, DSC2, PNPLA6, SCN3A, KCNQ5, NBN, CEBPE, ANKS6, THRB, TBK1, STRA6, TDRD9, MYO9A, NALCN, CHRNA4, BSND, FGD1, STN1, HMGA2, NPRL2, SOX4, DNAI2, TRPV4, NOL3, TK2, CLIC5, PHF8, MLH1, AP4M1, ANAPC1, FOXP1, AVP, GRM6, MED12, USB1, FOXN1, HSPD1, TYRP1, SMC1A, AVPR2, TINF2, ACAT1, SMN1, MC4R, PRPF3, CCDC88A, MCCC2, TAF2, WNT2B, ACADVL, ITPA, ACTN2, DMXL2, COL4A1, ETFB, RHOBTB2, CNTN1, PROC, APRT, GLDN, ALDH6A1, KCNV2, WNK1, AP4E1, CNGA3, TMPRSS3, DBT, UGDH, HSD17B4, ANTXR2, WDR26, SH3TC2, MAP2K2, STAT2, TRAF7, TCIRG1, ALPL, SLC12A1, HSPG2, VPS37A, DNAJC6, ADCY5, IL12RB1, MATN3, DICER1, COG7, RBM28, FTSJ1, SLC9A1, AHCY, PIGQ, B3GALT6, RPGRIP1, ECEL1, AHDC1, PNKP, PDE4D, SATB2, CHRNB1, DDHD2, SOS1, BLOC1S3, ADGRG6, ERCC4, FOXRED1, PAX6, MCOLN1, SCN10A, PTS, SURF1, COL5A1, ASAH1, HCN4, SLC29A3, CORIN, PMP22, PAX1, GPX4, OTOF, PLCD1, SLC36A2, NLRP12, MPIG6B, AGRN, IFT54, PTPRF, MCM8, KCNT1, DPM1, EXT2, AAGAB, MPI, CTDP1, SLC24A1, GJA3, COL9A1, NR2F1, PIK3R2, RSPH1, SCN11A, CLCN2, RBM10, HNRNPK, CASP14, DNAAF2, AQP2, KARS1, SOS2, SLC34A1, PPA2, ALOX12B, BBS7, TAF4B, DCX, ITGA6, GALC, PUF60, MED23, POLE, EIF2B2, LIPA, SLC17A5, FEZF1, XRCC1, NDUFA13, SPTBN4, MYOT, CDH23, MYH3, RUNX1, KCNK3, ZNF423, CBL, RERE, AMH, SLC39A13, C2CD3, TBX2, POMGNT1, SIX6, SHOX, DNAI1, CUL4B, SPG11, VPS13C, HNF4A, SERPINF1, GNRHR, SLC24A5, GUSB, TUBA4A, MSTN, SMARCA4, TYR, SLC1A2, PCLO, ZC4H2, FLNC, CLN8, ABCA12, TGM5, TRAPPC11, SLC19A2, BCORL1, CDKL5, PTCH1, ACTN1, F9, FGF3, SLC25A15, DIAPH1, CEP250, MITF, PC, LAMB1, ECE1, TLK2, DHTKD1, PACS1, DNAJB2, YAP1, SLC5A1, GP1BB, TRHR, SACS, HCCS, BMP1, RNF216, SOX9, PNP, IKZF1, ASPA, DCC, ARMC9, SLC6A8, ALX4, EIF2AK4, FAT4, PDP1, SLC6A2, GLI1, YARS1, FUCA1, MFAP5, AMPD2, PLS3, SEMA4A, ARID1B, OPLAH, SECISBP2, GCH1, COL4A5, CPT1A, BRIP1, LDB3, CD151, TDRD7, CACNA1F, ATP6V0A4, XDH, LRP1, NPHS2, SLC37A4, RFWD3, CSF3R, NEXMIF, ZMYND11, DLL3, WDR73, NR2E3, DOCK8, GNAO1, MICALL2, EVC, FOXG1, COL3A1, ZMIZ1, JAK3, RPIA, STUB1, DNAAF1, PXDN, SFTPB, GNAT2, FANCB, FANCF, MYO1E, PLCB1, MYC, ESR1, MYOD1, CFD, FLNB, SCARB2, FBLN5, ADAMTS10, TTBK2, TPM1, DLL4, PDGFRA, DMD, MYO5B, ERF, ELN, RSPH4A, EVC2, KCNQ1, SH3PXD2B, NTF4, ZNF335, CRX, CNOT3, EED, HIVEP2, LHB, GALT, VPS53, GPR179, TTR, AFF3, AIPL1, EFEMP1, SCARF2, GATA3, GPT2, CLN5, PRICKLE2, SOX5, SOX2, GUCY2C, ASH1L, PRCD, KRT3, SMPD1, ARL13B, ANG, COG4, PRKG1, PRICKLE1, DOCK3, CA4, SPTLC1, CHM, LORICRIN, CPT2, SLC38A8, RUBCN, AK2, WDR45, SYN3, SLC26A1, ALG6, RBFOX1, PNPLA2, EPHB2, GAA, SHANK2, GREB1L, CDKN1C, ABCA13, ETFDH, LRTOMT, NOTCH1, SPTLC2, REEP1, TCF20, IGLL1, ATAD3A, FYCO1, UPF3B, TRPV3, KIF14, CCDC40, BCOR, GRK1, TUBB4A, L2HGDH, HADHB, CRYBB2, ADAR, GPHN, CHRNA1, NFIB, COL11A2, MCPH1, BMP2, SZT2, KMT2E, AGTPBP1, CDH15, IDUA, CLCNKB, MSRB3, NBEAL2, LIG4, NDUFV1, NKX3-2, PTPRQ, ARID2, TENM4, GRN, INPP5E, HES7, SMC3, CACNA1S, ARG1, IQCE, TNFRSF4, CERS1, COQ6, ABCA4, AMT, GCK, MYBPC3, ASPNAT, PRODH, ATP7A, FBN2, SLC16A2, CREBBP, AICDA, IRX5, PURA, GALK1, NR0B1, CEP290, COL9A3, DYRK1A, SLC2A9, ITPR2, MMP21, MARS1, ACTG1, TCF12, ABHD5, KLHL7, KBTBD13, SPRY4, PEX1, CACNA2D2, PPM1D, DVL1, TMEM70, WASHC5, DYNC1H1, KCNC1, PPP2R1A, NSD1, AHI1, FBXL4, CEP78, FARS2, CANT1, SLC20A2, SMARCA2, EP300, CEP19, IBA57, MAN2B1, LAMA2, MCCC1, CD79A, ANK1, LOXHD1, PKP2, CASR, TGFBR2, ACY1, ADGRV1, SLC52A3, IFT140, C1QTNF5, TENM3, EMC1, KRT6A, DCHS1, NFKBIA, HSF4, RTN2, MTHFR, PRPS1, LTBP2, CYP2R1, PAFAH1B1, WDFY3, GCDH, GLIS3, QARS1, LAMA4, SLC1A4, DGAT1, NEUROD1, TRRAP, AFF2, TFR2, APC2, POLR1C, BLK, GLA, BCKDHB, TRIOBP, ZMYND10, GSDME, ACP5, PREPL, SMARCB1, IDS, CHEK2, SPTB, NTRK2, AP5Z1, PRDM8, FOXE3, NLRP3, DRC4, TRIP13, MECP2, STAT1, CD40, TAF1, MPZ, GDF3, NECTIN1, SLC2A10, PAX2, B9D2, ST14, CARMIL2, RAX2, SYNJ1, DYSF, NAA10, MPDZ, CEP41, RNASEH2A, FLT4, KMT2A, NOTCH3, MAN1B1, TRPV6, TF, CACNB2, EHHADH, CARS2, GPC3, CDH1, RIGI, POU3F3, CCDC88C, PMS2, KRIT1, EPB41L1, COL10A1, CRPPA, FSHR, SEC63, CSF1R, RP2, TBX3, TOPORS, IFT172, CRTAP, TRAIP, CHN1, DST, MKRN3, ZP3, ESCO2, TRIO, WNT10A, BIVM-ERCC5, MACF1, ILDR1, IGHMBP2, EPCAM, XYLT1, SOX18, CACNA1A, SLC26A2, SP110, LDLR, DCPS, WNT1, HPSE2, SALL2, NAA15, SCN9A, PNPLA8, SMARCAL1, TBX1, SF3B4, CEP83, PITX2, CSPP1, PHIP, DDX6, TOE1, GALNT3, SFXN4, LTBP3, VPS45, ITGB4, DNMT3A, LRIG2, ARL6, LMX1B, MPDU1, CYP19A1, CTNNA3, GRIN2B, SKIC3, SLC25A26, WDR35, EYA1, MMP13, SHROOM4, HMCN1, AGL, NUP93, SETBP1, KLHL3, VHL, POLR1A, FSIP2, TKT, TEX11, FOXP2, KCNB1, RECQL4, CEP55, NEFH, OTC, FCSK, KIF22, PTHLH, ALG12, TRIP12, CAPN1, DHODH, KY, PMM2, CTCF, BUB1, LAMB2, WT1, NF2, PEX10, CTNND1, P2RX2, PUS1, GGCX, C8B, PRPF4, IFIH1, DEPDC5, AMPD1, CYP11B2, LIFR, MYO18B, LARS1, INPP5K, ZNF462, PDE6A, HNMT, FGFR2, FN1, RAC1, SHOC2, B9D1, LYST, COL25A1, ARSA, EPOR, GFAP, LRPPRC, CNGB1, LEMD2, ZAP70, ATP2C1, SPAST, COL27A1, INSR, IFNGR2, DOCK7, DVL3, KREMEN1, WRAP53, KIF1A, GABRA2, SLC12A6, RIPK4, SLC6A3, AP2M1, AFF4, FZD4, CHD1L, MBTPS1, MYMK, COA7, CDHR1, EEF1D, PITPNM3, ERCC1, TG, H6PD, DYRK1B, RNASEH2C, USP9X, KRT5, LZTR1, KCNJ2, FLCN, UMOD, ADAMTS17, SLC26A3, MED13, LAMA5, RMND1, HPGD, KAT6B, DYNC2H1, MRE11, SMARCC2, PANK2, SAMD9, FGFR1, MYH2, ATM, ASXL3, POMGNT2, RS1, DRC1, LHX3, BFSP2, VPS13D, TMEM127, DLD, ATR, SLC16A1, TRPS1, RFT1, FLVCR2, RB1, ARSL, NMNAT1, SCN1A, SCYL1, CC2D2A, TNFRSF1A, DSPP, HUWE1, COL13A1, PRKCG, KLF11, HSD17B10, FLT3, HNF1A, GNB1, FAM20C, NIPAL4, DUOXA2, GDAP1, ROBO2, MEF2C, FANCA, ZFYVE26, NDUFB11, CDSN, ELANE, B4GALT7, FADD, ARID1A, KAT6A, CRYGB, EPAS1, UBIAD1, GJB3, MAGEL2, CAV3, RYR2, ECM1, MAP3K7, CSF2RB, VPS13A, EPS8, CTSF, ATP6AP1, TBX18, KRAS, TTN, OSMR, GFM1, ABRAXAS1, VCAN, USH2A, CHSY1, SIX3, ABCD4, VWA3B, ATL3, CD4, KRT13, OTX2, MME, SNRNP200, CYB5A, EXPH5, BMPR2, TYROBP, MTMR2, BLM, FOLR1, SDHD, ACOX1, EGFR, CTC1, MAX, FLNA, RIN2, SLC44A4, FGFR3, REST, BARD1, POLG, TNFRSF13B, MOCS1, PDE6C, PIKFYVE, ABCA2, CASP10, ACBD5, FRRS1L, CNGA1, WASHC4, PKD2, ITGB2, SMAD3, CDON, PTCH2, TIMM8A, ACADM, ENAM, TCN2, LONP1, FTO, TNFRSF11A, SERPINB6, CHRNB2, HERC1, SNAP25, STAG2, ANOS1, LHX4, F8, PLOD3, AARS1, PLEKHG5, PDE10A, FANCM, CTSK, ATP7B, PRMT7, EARS2, MAGT1, EIF2B4, LARS2, LCA5, GYS2, A2ML1, KCNJ5, SYCP3, PSAP, SLC2A1, KCNK9, LHCGR, SOD1, ZC3H14, ZCCHC8, GCNT2, CCND2, AP3B2, TRPM1, GABRB3, WRN, FAM111A, CNKSR2, TNC, MYH7, UBE3A, PTPN11, MAFB, NEFL, WAC, CHAMP1, FANCC, RAD21, COL4A2, HRAS, FBN1, KDM5C, CD2AP, PITX1, MAPK8IP3, ATL1, DNA2, IVD, TGFB1, BBS2, PRX, OSBPL2, CC2D1A, TRPC6, ABCD1, AHR, PTF1A, DHX30, SHANK3, FPGT-TNNI3K, C1QC, MSTO1, XPA, ITGA2B, PDE3A, TNPO3, IKBKB, STAT3, CPAMD8, GPNMB, IL1RAPL1, STAMBP, PHKA1, IGF2, PROM1, ABCB4, LRMDA, RBCK1, CIDEC, ADK, NDUFS7, TGFBI, CTNNA1, SCO2, PGM3, ADCY10, NPR2, PKP1, TBL1XR1, GAD1, CFTR, ASS1, FANCG, HELLS, PORCN, COASY, ZDHHC9, EFHC1, KPTN, AP3D1, CP, IRF7, H1-4, YME1L1, SLC34A2, PHF6, GSN, TEX14, SERPING1, ARHGEF18, COL6A3, MYO7A, TULP1, HERC2, STK11, PHKG2, STEAP3, GCM2, CBX2, ATRX, RASA1, FGB, ABCG8, S1PR2, MAP2K1, EIF2AK3, MECOM, KCNN4, DHDDS, MSH2, TAPT1, SCAPER, TNNI3, MLYCD, GABRG2, SLC19A3, MMUT, KDM6A, OTOG, DNM2, OGT, CUL3, PIEZO1, MYLK, NAGLU, GJA8, SLC6A1, KRT25, FASLG, RNASEH1, TGFB3, DNAH7, PLOD2, GATA4, TREX1, CCDC8, LAMB3, TTPA, ALG1, KCNJ1, APOB, ATIC, MCM4, DPAGT1, HEXA, RSPH3, MSH3, ALG9, KCND3, ALMS1, AKT3, NDUFS1, ALS2, JAM3, TGM6, SCN1B, FTCD, SYNE4, CEP164, UBR1, KCNQ4, F12, EPM2A, AFG2A, CHRND, NT5E, DENND5A, COL4A4, BMP15, KCNA2, CFHR5, PARN, SGCA, FOXF1, EDARADD, SLC25A46, IQSEC2, POLD1, BLTP1, CFAP69, PEX6, HPS6, RFX6, ITGA3, NUS1, POGZ, TCTN2, MTTP, GABRA5, CPS1, KCNJ11, ADPRS, CHMP2B, TRMU, STS, SCN5A, ZNF711, SIK1, CDC45, MCM9, MYRF, MYO3A, CLCN4, WAS, BICD2, PTEN, RAF1, B3GAT3, AFG3L2, DNAJB13, CAMK2A, KCNC3, LMNA, PAX8, AMER1, SLC40A1, ACO2, AIRE, AASS, PCARE, CEP152, HNRNPU, TCF3, AMACR, G6PC3, ALK, MYO5A, F5, TTC7A, POU4F3, KIAA1549, TOR1AIP1, LINS1, HNRNPA1, COL6A1, CTSA, CFAP410, FGF20, DNAH1, EXOC6B, SERPINH1, MORC2, SOHLH1, WDR62, CREB3L1, NPHS1, OCRL, MLH3, ERMARD, NDUFAF5, ROR2, PLEC, LMOD3, TPM3, PKD1L1, PRKN, WNK4, RAI1, BRCA1, TUBB, ZBTB18, TTC8, KCNQ2, SUMF1, TBX4, RTEL1, TFRC, COL12A1, RAX, PBX1, NHS, HLCS, CETP, AGPS, DSP, INS-IGF2, ATP2A1, GLIS2, HEXB, HTR1A, PLCB4, MFN2, PCCB, ACVR1, MERTK, CRB2, STXBP1, OGG1, CEACAM16, OBSL1, VPS11, PUS3, EFL1, P3H1, DGKE, JAG1, FREM2, FAH, GP6, PLD1, PRKCSH, EDC3, TRIP11, RANBP2, CTNS, NBAS, MYL3, CTU2, ATP6V1B2, KCNMA1, ASL, CRB1, GATAD2B, IARS2, MASP1, MYO15A, TSPAN12, EFTUD2, DOCK2, GPAA1, CNGB3, MYT1L, DOCK6, ACE, NYX, HECW2, FERMT3, ESR2, SQSTM1, PHGDH, RINT1, PET100, ASXL2, GABRA1, AARS2, COL6A2, GABRB1, NEUROD2, ANTXR1, FKBP10, CTPS1, PAK3, PCDH15, TNFAIP3, SGCG, TERT, BBS12, PRRT2, RGR, ATP2A2, IFNGR1, SLC45A2, SPECC1L, KLHL40, TYK2, SRD5A2, SERPINI1, NOBOX, COCH, TEK, CLRN1, ERBB4, KLC2, PRF1, PCYT1A, ASCC1, LMF1, DCN, CAT, ACVR2B, TBX5, SMS, ABCC6, DKC1, SGCE, CEBPA, PDGFB, ABCC9, ARHGEF9, VPS13B, PRPF31, MYH14, HNF1B, BMS1, TPP1, PIGA, ELP1, PLCE1, BCS1L, SLX4, SPEG, TEX15, MYH11, HK1, GDF6, CNTNAP1, CPT1C, CYP27A1, TSPEAR, ROS1, CDAN1, MSR1, HGD, ZFHX2, KCNH5, TPK1, GRIA3, CPOX, ITPR1, IL2RG, MAF, OFD1, MAP3K1, PIK3CD, PTDSS1, WHRN, FIG4, NEK9, SPTA1, GRIN2A, NCAPG2, ALKBH8, PAX9, DPYS, CPLANE1, FOXC1, ERCC5, STIL, OPA3, THAP1, USP8, COQ7, FANCI, UBE2A, F11, KISS1R, CUL7, PIGW, NF1, TNNT1, MED25, RBM20, PRPH2, XPC, COG8, COMP, HMGCS2, SBF1, DNM1L, GM2A, OTOGL, SDHB, ITGB3, GLB1, OBSCN, PRKDC, SPG7, APOA1, PCNT, SEC24D, KRT4, STX1B, MYL2, KIF11, NEXN, PAH, CLPB, CFAP43, SOBP, SLC35C1, LIMS2, OPA1, BCAM, NDUFS3, TUBGCP4, HSPB1, GPR143, TP53RK, TMC6, PYCR1, SLC33A1, ERCC6, B4GALNT1, KIF1C, SLC27A4, INPPL1, CENPF, ERCC8, CARD9, PDE6B, DPH1, VKORC1, CLCN1, MYH6, RNF168, DLC1, AGXT, ALG13, COL5A2, MMP14, MLC1, KCNA1, MAG, ATF6, TUBB2A, AIFM1, GNPTAB, SKI, IYD, GATA6, TMEM43, RNASEH2B, IGSF3, RNF135, TACO1, RPE65, PCSK1, GFER, KIF5A, NLRC4, MBD5, SUFU, NDUFA9, TBCK, NEB, CSNK2B, SRP54, HNRNPDL, HPS5, B3GLCT, RARB, LRP2, KLHL24, PLA2G4A, CARD14, SLIT2, DNAJC21, MEGF8, RPS10-NUDT3, NTRK1, DSE, BDP1, DDOST, MAPT, MUSK, PYGM, GRIN1, ADAMTSL4, IL17RA, CHD2, BRPF1, FIGLA, ATP13A2, CDK5RAP2, ADAMTS13, PMPCA, PYROXD1, PLAA, ACAD9, ECHS1, KCNA5, KCTD17, AR, WDR19, BEST1, TARS1, RIPOR2, MCM2, RIT1, GABBR2, LAMC2, INTS1, PNPT1, IL10RA, NIN, KIAA0753, NFIX, GJB4, KRT2, GUCY2D, SLCO2A1, TMEM67, APP, NFKB1, IQCB1, GLE1, SMAD6, CACNA1B, LRBA, DUOX2, KIDINS220, RPGR, OPTN, SCN2B, SERAC1, ALG3, ACADS, SLC4A1, KRT74, REPS1, HADHA, SLC1A3, FAN1, BRAF, SDHC, SCN4A, TDO2, CEP104, VLDLR, OXCT1, ADNP, WFS1, SLC7A14, ERBB2, GANAB, PDXK, UBA1, HSPA9, SHH, GFI1, MRPS16, IFT43, SLC10A7, CEP57, HOXA13, ENPP1, RAG1, SLC17A9, BCL11A, GRIN2D, ZBTB24, SEMA3E, JPH2, TNNT2, GATA2, TRNT1, ACTB, POLR2A, CARD11, PSEN2, IHH, ACTA2, PEPD, CYP24A1, JAK2, ABCB11, ATP1A3, TP53, BRCA2, ARSB, SPRTN, GRID2, POU6F2, IL10RB, VARS1, RPS6KA3, BBS4, CSRP3, CCDC78, LRRK2, EPHA2, TRPM6, BSCL2, COQ8A, NME8, POMT1, FAM20A, CNTN2, SOX11, LIPE, DNAH5, CACNA1D, DMP1, ARHGAP31, NAXD, HDAC6, ERCC2, SETD5, AUTS2, ASXL1, EZH2, UQCC3, UFSP2, CCN6, DNAAF4, ZEB2, MYH8, LGI1, SIGMAR1, FAM161A, NKX2-1, LRP5, SUCLA2, LARP7, GBE1, TRIM37, NARS2, COQ9, KRT17, XYLT2, DYNC2LI1, SLC12A3, SETX, IFT74, HYCC1, IL21R, ACTA1, FBXO11, SKIC2, PLP1, TRIP4, IFT52, RP1L1, AEBP1, MEFV, TNNT3, SPTAN1, CCDC22, EPG5, CHAT, GHRHR, NR2F2, FLVCR1, PIK3CA, CYP4V2, EXT1, RTTN, SH3BP2, TANGO2, PIGG, ITGA8, KIF26B, BAG3, SCN4B, MAGED2, STAR, RORC, ADAMTS2, HNRNPA2B1, GFI1B, KLF1, CDK13, FRMPD4, DBH, EIF2B3, MED17, CLPP, TFAP2A, CTLA4, BRF1, SEPTIN9, CHCHD10, KRT16, MEGF10, CTNNB1, CR2, TONSL, WDR81, PGK1, COL4A6, MOCOS, MET, TECPR2, NUP205, RYR1, SLC34A3, DSG2, TMPRSS15, ACSF3, DDC, NR3C2, KIAA0586, DHCR24, PKD1, SALL1, SCO1, LARGE1, CIC, DSG1, VCP, CIT, IFT27, PLEKHG2, MTRR, PDGFRB, MAP1B, CD55, LAMC3, LRP4, PPP3CA, COX10, CACNA1E, SNIP1, PROS1, KMT2D, EHMT1, ACVRL1, HNRNPH2, CENPE, DOK7, SLC35A2, SETD2, ANK3, MYH9, GNPTG, SAMD9L, HPS4, ZNF292, COL4A3, CYP21A2, DNAH8, COL1A1, MTHFD1, SLC7A9, GJB1, RP1, KIZ, OAT, DNAAF11, GJB6, LPL, MEN1, PIBF1, SCN2A, ADD3, AP3B1, PGAP1, FOXP3, TAP1, SAA1, TPP2, ZIC1, CLDN16, PPT1, CASK, ABCC2, FA2H, MUTYH, MFSD8, LRIT3, CASQ2, CRLF1, ALDH7A1, CLCN5, PPP2R5D, KRT14, FH, HR, GLDC, TSHR, PRKAG2, RPL10, PHKA2, TCF4, BRAT1, CACNA1G, GAMT, PKHD1, DCTN1, SACK1H, IREB2, HCFC1, PRPF8, SIN3A, TMEM231, NPRL3, ARX, TUBGCP6, ATP8B1, STXBP2, SAMHD1, SLC22A5, NAXE, COL18A1, PCCA, TUBB2B, RPGRIP1L, IGFALS, ADAM22, GBA2, PRLR, CAPN5, COL17A1, CABP4, DDR2, KYNU, CHD8, PCDH19, POLA1, SFTPC, KMT2C, PRKD1, TGM1, SRCAP, CACNA1H, TMEM237, FITM2, DNMT1, EDA, PRSS23, ROBO3, MCC, NR3C1, BRWD3, TBX22, THRA, PSTPIP1, PPP1R15B, SEPSECS, CDH3, SELENON, BMPR1A, IARS1, PCNA, BTK, GRIK2, CAMTA1, LIAS, EBF3, OSTM1, EFNB1, NGLY1, DNAJC5, VWF, AGTR1, PLCG2, YY1, FBXO7, PLK4, PIGN, TSC1, POU3F4, CNNM2, GLI2, STT3B, PIEZO2, MSX2, TRPM4, RXYLT1, SON, FHL1, NOD2, TYMP, UNC80, RUNX2, FREM1, NPC1, GNAS, LEMD3, ZNF408, FGF14, ZNF407, CHRNE, SYNGAP1, ADGRG1, TGFBR1, TSEN34, TWIST1, ABCB6, IL2RA, ENO3, ALB, PDHA1, BTD, KIF21A, PRG4, COQ2, VRK1, ANKRD26, PIGT, SBDS, ZBTB20, STAG1, BMPR1B, CCDC174, SIPA1L3, APC, EEF1A2, HPS3, CHRDL1, NEK1, LOX, MYD88, NKX2-6, PROKR2, ABL1, TREM2, UROC1, MAST1, TELO2, DCLRE1C, ACAN, LITAF, MEF2A, LRP6, CACNA1C, TNXB, ATP6V1A, MAPKBP1, GLI3, PRR12, KCNQ3, NOTCH2, BAP1, COL7A1, CYP17A1, TARDBP, KRT12, ABCG5, KCNH2, CWF19L1, HIVEP1, SPAG1, ARMC5, MIP, L1CAM, THBD, HCN1, PRNP, CPAP, ASPM, USP45, COL2A1, TRMT5, CHD3, UROS, NAGS, HOXD10, MAMLD1, CEP135, SOX10, ALDH3A2, ST3GAL5, FXN, KRT83, CDK8, VPS35, TP63, ATP1A2, ASNS, CSNK2A1, CERT1, SALL4, CEP63, PPP2CA, TRAF3IP2, RAG2, CDT1, HGSNAT, GUF1, IL17RC, ASB10, ITGA7, SOST, NIPBL, KCNH1, SP7, DNMT3B, RHBDF2, RFXANK, RAB3GAP2, NSDHL, LTBP4, LAMP2, POC1A, SPINK1, WARS2, FLI1, TRDN, CAD, GATA1, GABRB2, FASTKD2, PHEX, SLC26A4, GBA1, SMPD4, RAD51C, ABHD12, CRADD, TBCD, ELP2, ZNF687, POLR3B, WWOX, ALOXE3, GLRA1, SLC5A7, RIMS1, CIITA, PSEN1, UQCC2, HSPB8, ANKH, MYBPC1, HYAL1, FUS, ANKRD11, ADSS1, EYA4, SPRED1, TMC1, CFAP53, EDNRB, ARHGEF10, ACSL4, USH1C, CHD7, POR, CHKB, KDR, MC2R, RET, COG2, ADAM9, PRDM16, GAL, KIF4A, ABCC8, CUX1, FGG, KANK2, INF2, PRKAR1A, FBXO38, PTCHD1, PKLR, PLA2G6, DNAJB6, GLMN, RAD54L, HPS1, ZFHX3, MTM1, ANO10, COL11A1, IFT122, OCA2, CDKN2A, GHR, EPHB4, RHO, COL1A2, EGF, DLX3, POLR3A, ZNF469, GARS1, PEX13, EEF2, SIX1, SMARCAD1, BBS10, DDX3X, CBLIF, GJB2, NNT, IGF2R, DSCAM, KANSL1, ABCA5, NDE1, TRMT10C, SDHA, POMK, TFG, SCN8A, IRF6, TRAPPC9, THOC2, GNAT1, DACT1, PDHX, LYZ, SPTBN2, CYP7B1, GJC2, CAPN3, MAPK1, CCNO, SRP72, MESP2, GALNS, CHD4, KMT2B, C5, FLG, EOGT, RBFOX3, CYP4F22, PEX2, MYPN, NDUFAF1, PLG, COL9A2, STRC, SLC39A4, SLC24A4, HARS1, DEAF1, FRAS1, TSC2, PAX3, MTOR, DNAAF5, NFE2L2, TIMMDC1, RORA, MSX1, ZFPM2, PALB2, TUBB8, ANKLE2, SUGCT, TMC8, DNM1, COG1, TH, SLITRK6, IFITM5, FANCE, KIF7, ZNF148, BMP4, C19orf12, ADAMTS18, MED13L, EIF2B5, TUBA1A, GALE, TMPRSS6, RARS2, KNL1, MSH6, EYS, MAK, ABCA3, PGM1, GTPBP3, FANCL, ARHGAP29, DDX11, KLHL41, COPA, ACTG2, LRSAM1, SUOX, HYLS1, CA5A, STRADA, DNAAF3, SYNE1, PCSK9, PER3, CFAP44, SLC35A1, KIF1B, NEDD4L, DNAH11, NFKB2, PGAP2, LRRK1, MOGS, ROGDI, POLH, G6PD, SPINK5, FRMD7
